Paper: PMC2778373
Source: Rummagene, which extracts columns of genes from supplementary tables. Genes are given as human symbols even where the study used another organism, and not in the table's order.

Column: ddp443_ddp443_Supp_Table3.xls-Sheet1-Supplemental_Table_3_miR-513_and_miR-769-3p_miR-450b-3p_MAIDs
Caption: [Supplementary Data]
Genes (178): PSMA3 PHAX TRPV1 SNRPN RPL27A GUSB TTC16 SPATS2 DHFR ZNF554 RAD1 RPS19 RBMS3 ERBIN EFCAB6 RC3H2 TINCR ARPC2 EIF3M RIPPLY3 RSRC2 TTF2 USP39 TTC13 BPNT1 AKAP9 POLR2F CTSB XPNPEP3 TTPA SKAP2 TMF1 SLC17A5 EMP2 GNB1 NXPE3 NUP133 PRR11 ZNF440 SNTB2 GNA12 NPLOC4 MED24 CLTA SPTLC1 COLEC12 CA5B TSLIG1 ARHGEF7 HIP1 UBA1 PNPT1 ICMT HAUS2 MED18 PSPH RAD50 CYCS EXOC6 ZNF417 ZNF439 CFLAR XIAP NDE1 GNL3L PEX14 TMED5 ZNF225 GJC1 ACSL6 HPS4 TMOD3 LIMK1 C17orf75 NMRAL1 ARSD ANAPC16 SFXN1 GINS4 ESF1 SIGLEC11 XPR1 UGGT1 ZNF264 COX6A1 UTY ZNF160 TRPV3 LRCH3 PIGL GNB5 RUFY3 PMS2 ZBTB1 CWF19L1 SLC25A51 RAB11FIP4 TMEM131 GNB4 DUSP19 HSCB TSC2 KIF6 GPSM2 CSNK1A1 CARD11 SH3BP2 OSGEP POLR2D PDLIM2 COPE RPS20 BAZ2B MAGED1 KLHL27 TMEM116 MYL9 PABPC1 PSPC1 SBF2 CNPY3 ARSG SORBS1 ZNF280A LRP11 CSAD TBL1X MARCHF6 CYP20A1 NICN1 HEATR3 PVR AP4S1 SNX5 DFFA IRAK4 HAVCR2 RNFT2 LY6G5B POLH TMT1A POLDIP3 DIP2B PSMB2 GINS1 KLF3 ADAP2 DHDDS ANKRD36B GM2A DNASE1L3 HYCC2 HLA-DOA GSR POLR2J2 CLIP2 RNF114 TPST2 GPR155 TMPRSS2 PGPEP1 HOOK3 AAK1 LIMD1 FLAD1 TXNRD2 ADGRE3 ATM GIMAP1 ZDHHC20 RPL37 AKR1A1 KIF1C F11R DMAC2L TIMM23 CMC2 AP3S2

Column: ddp443_ddp443_Supp_Table3.xls-Sheet1-Unnamed_1
Caption: [Supplementary Data]
Genes (189): ZNF440 KLHL27 PAAF1 COPE DIP2B CARD11 GALNT10 RPS20 PDLIM2 ESF1 TTF2 COLEC12 TMEM116 HOOK3 RBMS3 FLAD1 KIF6 HIP1 CATSPERG ATM MYL9 ZNF264 GNA12 CYCS ZNF439 RUFY3 TMEM234 TTC16 VPS35L PNPT1 ZNF554 SFXN1 USP39 PSMB2 NXPE3 CTSB DMAC2L PABPC1 MAGED1 ABHD18 CA5B TRPV1 ARHGEF7 COX6A1 LRRC57 TJP1 SBF2 ZNF280A UBA1 GUSB PPP6R2 F11R ICMT POLDIP3 GNB5 ANAPC16 LIMK1 LONP2 XPR1 SH3BP2 ERBIN RAD1 UTY RAB11FIP4 PRR11 DHDDS POLR2F POLR2D AP4S1 GM2A RPS19 TSLIG1 CNPY3 DNASE1L3 UGGT1 TMT1A BPNT1 DUSP19 GPSM2 HSCB LIMD1 TTPA EXOC6 CLTA HLA-DOA PSMA3 XIAP AP3S2 PHAX CWF19L1 GINS1 HPS4 SNTB2 RPL27A NMRAL1 LRCH3 RSRC2 RPL37 ADGRE3 MARCHF6 RNFT2 HAUS2 ZNF587 SIGLEC11 PSPC1 SLC17A5 TTC13 SNRPN GNB4 IRAK4 PIGL TSC2 GNB1 GINS4 CSAD CMC2 CFLAR ZNF417 DFFA CSNK1A1 GSR SNX5 CSNK2B ACKR2 GPR155 TMOD3 MED24 ZCCHC7 RIPPLY3 AAK1 HAVCR2 GIMAP2 ZBTB1 HYCC2 TMPRSS2 TXNRD2 ADAP2 KLF3 GNL3L EFCAB6 RC3H2 ZNF329 AKR1A1 CYP20A1 PEX14 HEATR3 AKAP9 ARSD NICN1 XPNPEP3 C17orf75 LRP11 TRPV3 MED18 OSGEP PVR THOC5 POLH BAZ2B TMF1 PGPEP1 NDE1 GABPB2 NPLOC4 KIF1C TPST2 RNF114 ANKRD40CL TMEM131 PSPH PLEKHA5 CLIP2 NUP133 TBL1X SORBS1 TMED5 ZNF160 PMS2 ACSL6 EFCAB11 RAD50 SPATS2 SLC25A51 ARPC2 SPTLC1 EIF3M ARSG CCM2 ZDHHC20
